Paper: PMC9071473
Source: Rummagene, which extracts columns of genes from supplementary tables. Genes are given as human symbols even where the study used another organism, and not in the table's order.

Column: palmer_supplementary-info_sept16_2021_ddab330.docx-0-Gene_Alias
Caption: using cBioPortal (28,29). First, gene copy number losses (deep and shallow deletions) were assessed (**Supplementary Material, Fig. S1**)  Click here for additional data file
Genes (57): FBXL12 FBXL13 FBXL14 FBXL15 FBXL16 FBXL17 FBXL18 FBXL19 FBXL2 FBXL20 FBXL22 FBXL3 FBXL4 FBXL5 FBXL6 FBXL7 FBXL8 FBXO10 FBXO11 FBXO15 FBXO16 FBXO17 FBXO2 FBXO21 FBXO22 FBXO24 FBXO25 FBXO27 FBXO28 FBXO3 FBXO30 FBXO31 FBXO32 FBXO33 FBXO34 FBXO36 FBXO38 FBXO39 FBXO4 FBXO40 FBXO41 FBXO42 FBXO43 FBXO44 FBXO45 FBXO46 FBXO6 FBXO7 FBXO8 FBXO9 FBXW10 FBXW12 FBXW2 FBXW5 FBXW7 FBXW8 FBXW9
